Paper: PMC8484089
Source: Rummagene, which extracts columns of genes from supplementary tables. Genes are given as human symbols even where the study used another organism, and not in the table's order.

Column: 10689_2021_Article_233.nxml--Genetic_cause
Genes (6): DICER1, TP53, FANCA, POLE, PIK3CD, ALK
